Paper: PMC10742441
Source: Rummagene, which extracts columns of genes from supplementary tables. Genes are given as human symbols even where the study used another organism, and not in the table's order.

Column: gels-09-00952.nxml--Formula
Caption: normal ocular comfort range (pH range of 6.5 to 7.5) [22]. As illustrated in **Table 2**  Physicochemical properties of different CS-ISG formulationsAt 25 °CF1F2F3F4F5F6F7F8F9
Genes (7): ATP5PF, F2, F3, F5, F7, F8, F9
